Paper: PMC12208547
Source: Rummagene, which extracts columns of genes from supplementary tables. Genes are given as human symbols even where the study used another organism, and not in the table's order.

Column: jci-135-178920-s185.xlsx-Supplementary_Figure_9C-Unnamed_1
Genes (10): EHD3, HJURP, ITPR2, LBH, LPIN2, MID1, PCNA, PHF20, TUBA1A, TXNL4A
